Paper: PMC10586202
Gene lists read by software from the paper's tables and supplementary files (Rummagene). Names were converted to human gene symbols, whatever the organism studied; row order is not kept.

Column: hmg-2023-ce-00031_rev290323_suppl_tables2-3_ddad058.xlsx-Suppl_Table_2-Sarparanta_et_al_Extension_of_the_DNAJB2a_isoform_in_a_dominant_neuromyopathy_family
Caption: brother. The panels cover, respectively, 328 and 344 reported or candidate genes for myopathy (**Supplementary Material, Table S2**)  Click here for additional data file
Genes (339): GAPDH CNBP NALCN MYBPC3 CPT2 DPM2 CSRP3 EMD HINT3 DNM2 GYS1 OBSL1 EXOSC3 POMGNT2 HSPB6 B4GAT1 CASQ2 TNNC1 CELF1 VRK1 PGK1 SIL1 CACNA1S CHCHD10 DCST2 TNNI2 TPM2 HK1 MBNL2 CMYA5 FBN2 FKTN INTS11 MYL12B SARS2 ATP2A1 PDLIM7 MYOM3 POMT2 TNXB ACAD9 FYCO1 ZNF33A KCNJ18 SLC22A5 BIN1 ALG2 SPTAN1 SLC52A3 HSPB1 HSPB3 SYNE2 PREPL SLC52A1 LPIN1 PYGM GATM CELF2 GYG1 SLC52A2 MYBPC2 ACTN3 TIAL1 DPM1 SPTBN5 ESRRG PIEZO1 CFL2 DYSF TRIP4 MYH7 SGCD LDHA HSPG2 TNNI1 MYH4 MYH3 MYL3 MYL7 TRIM54 KCNQ1 CHKB MYL12A MYBPC1 SOX10 ALG14 LMOD3 TTR SMCHD1 LAMA2 MYL10 DNAJC19 RXYLT1 MYL5 RYR1 MYLK4 DAG1 TRIM32 OPTN MB HADHA POPDC3 DNAJC5 SBF1 SLC5A2 SRPK3 GBE1 VCP MYH1 MYOZ2 SLC7A10 CASQ1 MYL2 XIRP1 SLC25A32 ACADM TP53INP2 TIA1 DPM3 KCNJ2 TRIM55 SYNE3 FBXO32 MSTO1 TNNI3 RRM2B HSPB8 UBA1 PLEKHG4 HSPB2 ACTN2 KBTBD13 SMPX SLC25A4 ITPR1 COL6A3 FLAD1 MMP8 JAG1 TBCE AGL STIM2 GNB4 POLG B4GALNT1 ECEL1 LAMP1 LIMS2 ISCU PDK3 GNE TTN SGCG COL6A1 ACADS SLC25A20 ACADVL PDLIM5 CACNA1A TCAP MYOM1 MYL4 PYROXD1 TRAPPC1 PLN KLC1 HACD1 LARGE1 TNNC2 BICD2 CLN3 CRPPA SOD1 LMNA LTBP4 FKRP FLNC CAMSAP1 PABPN1 SLC4A1 POPDC1 XIRP2 TOR1AIP1 NEBL ALDOA MTM1 GAA TPP1 PHKA1 GOLGA2 NEB DNMT3B KLHL41 MYLK FHL1 FAM111B MYOM2 COL12A1 PIP4P2 SGCE TARDBP PGAM2 NBR1 MBNL3 YARS2 POGLUT1 COL6A2 TMEM126B SCN4A CRYAB DOLK MBNL1 DNAJB6 PFKM FAT1 SUCLA2 TPM1 SGCB AIFM1 PGM1 MYL6 SACS B3GNT2 MYLK2 MATR3 LDHB TK2 KCNE3 B3GALNT2 INPP5K MYL1 MYH8 MYL9 CAPN3 ADSS1 MEGF10 SELENON TRAPPC11 DES MYOT TANGO2 DPAGT1 ETFA HADHB PIP4P1 LAMP2 TMEM43 POMK ETFB ALG13 TFG SRF ACTA1 TPM3 GMPPB TNNT3 TWNK ABHD5 KY ITGA7 KLHL40 AMPD1 PNPLA2 KLHL9 DOK7 LDB3 PLEC MYLK3 MYLIP BAG3 CAMSAP2 SGCA MGME1 CLCN1 OBSCN PNPLA8 POMT1 MYOZ1 SBDS CNTN1 POMGNT1 ACVR1 ENO3 LAMB1 STAC3 DNAJB2 MTMR14 MYPN VMA21 CUL3 PIEZO2 MSTN LIFR PUS1 GOSR2 STIM1 TNPO3 PLEKHG5 MYH2 TMOD3 GGPS1 SLC25A42 MYL11 MAP3K20 MYL6B GSN CKM RBCK1 DMD KCNJ5 HNRNPDL ETFDH SYNE1 HEXB SQSTM1 NTRK1 ZBTB8B ORAI1 NEFL TRIM63 FHL2 CAVIN1 SYNPO2 CAV3 SPEG SPP1 MYOZ3 DMPK KCNE1 ASCC2 PDLIM3 TPI1 DUX4 TNNT1 MYO18B PRKAG2 ANO5 QDPR MICU1

Column: hmg-2023-ce-00031_rev290323_suppl_tables2-3_ddad058.xlsx-Suppl_Table_3-Sarparanta_et_al_Extension_of_the_DNAJB2a_isoform_in_a_dominant_neuromyopathy_family
Caption: brother. The panels cover, respectively, 328 and 344 reported or candidate genes for myopathy (**Supplementary Material, Table S2**)  Click here for additional data file
Genes (1797): IGF2BP3 TCF15 ALG13 CRYAB SYPL2 U2SURP RBMY1D PTGES2 RASA4B CTDP1 NPHP1 FLRT1 KY RPP14 C19orf47 NEURL1 ETFA SGCG MYO10 CYCS FNDC5 MPV17 CKMT2 DNAJA4 DSP SLC25A32 MTTP MEX3B HNRNPLL OGFOD1 NOTCH3 EIF3G CARM1 EIF3B PDLIM3 HADHB ACTC1 PFKFB3 VMA21 DCAF6 BIN1 CRPPA ZC3H11A TMEM182 CIMIP2B ZC3H14 SLC36A2 LSM10 SYNPO2L SLC35G3 NOS2 HNRNPH2 LAMP2 DCST2 TARS3 MYL12A PSPC1 GOT1 RBM44 RNPC3 CLASRP ACVR1 SLTM RBM41 PLPP7 PABPN1 CCAR1 LSMEM2 SNRNP25 AKAP6 XIRP2 HOMER1 NOVA1 CNTFR PIP4K2B FXN CSTF2T DDX53 NT5C2 MKNK2 GNE ESRRG TGM6 GOT2 RXYLT1 SYT2 NDUFA7 AAMDC SMTNL1 MYO1G PRKAA2 CLCN1 CASQ2 ACADVL ZC3H8 CTDNEP1 PRKAB2 ARPP21 SRRM1 RBMS2 LPIN1 RAB7A FAM220A GOLGA2 TOR1A GALC NFIC ORAI1 NMRK2 PTPN3 SYNC UTRN CHERP TMEM108 SNRNP35 SMYD1 DHRS7C PLEKHG5 BET1 MEX3D ZFR2 SRSF7 NECAB3 FIG4 ABCA5 ETFDH PARP14 MT-CO3 AFG3L2 SCN3B CCDC43 IGFN1 DNAJC17 TOR1AIP1 TIAL1 SUPT6H THBS4 CPEB4 SRRT CACNA1S MAP2K6 RBMY1F ALDOA TNNT2 CAPN2 GAN KCNJ12 RO60 GTF2IRD1 FYCO1 ACTN2 ECHDC3 PPIAL4E AGL HK2 VPS37A LIN28A MT-ATP8 C10orf71 OPTN SLC16A3 XIRP1 TRIM54 RHOBTB1 DHRS7 GJA5 MYH8 GBE1 ELAVL1 ANKRD23 NNT KIN DND1 ZC3H3 KLHDC3 KIF1A ZNF750 CLIC5 RBMXL1 SMN1 SGCB FLNC ART1 LARP7 HSPD1 AP5Z1 MUSTN1 SELENON ARSI DGCR6 TUBB3 U2AF2 LGR5 TMEM233 GRSF1 ABCF1 SNRPB SAFB2 AGPAT3 UACA CA3 PLCD4 SRPK3 ADA CACNA2D3 PRPS1 TDRD10 CYC1 SH2B2 P2RX6 SPTBN4 NIPA1 CALML6 GBA2 MUSK NUCLEOLIN PPRC1 GBX1 POLR2G MYL12B RPS3 TRMT44 RBM25 HINT1 CIROZ MYORG YARS2 FA2H ATXN3 SLC5A2 LIFR FASTK RBPMS HJV ECI1 FAM184B OR2K2 HNRNPDL AARSD1 NSUN6 LAMA2 DMPK ACAD9 GRN DSG2 SELENOW FRMD3 UHMK1 NIPSNAP2 ACO1 PCNT PHTF2 DPM1 NDUFB3 SIX4 BCL2 SCAF8 RPL13A HNRNPM PPP1R1A MFF MYMK VDAC3 COL6A3 MBNL3 BEST3 YTHDC1 CAMK2G TAF15 ADCY2 SRSF1 SIX1 ATP1B4 ELOVL4 MKRN1 FUBP1 ACACB ELAVL3 IL17D DTNA CSTF3 RBM4 SMN2 YWHAG PNPLA2 PGK1 SYNE2 DCUN1D3 MSI2 TWF2 RAPGEF1 TRMT1L ENOX1 RGMA GOSR2 OTUD1 MLF1 BZW2 MTHFSD SIL1 WDR62 NRDC NGF ZC3H13 SPDYE6 DOK5 ZGPAT MYO7B LRTM1 OR2S2 RBM33 TBPL2 MYLIP STH ASCC3 TARDBP CYB5R1 IL1B ZC3H6 SNRNP70 PDHX FGF8 DDX43 MRPL13 LSM3 ABHD5 RRAGD HNRNPH1 SCAF4 LRRC2 HNRNPA3 SPTLC1 CNTNAP1 MYBPC2 PPP2R3A MYLK IREB2 ASB11 ISCU CASQ1 SOX10 MARF1 PDK4 FAT1 CDNF PARP10 FGF13 BCL6 ASB5 TBX15 SFPQ CFL2 RPUSD4 EXTL1 FLNA MCTS1 SYNJ1 IARS1 MYL6B KIF5A QDPR SNRPE ZNF703 FBP2 SPOCK3 ABRA ZC3H12C POLR2J3 POGLUT1 RALYL LIN7B RALY ASCC1 C1QTNF9 PABPC1 AP4S1 ABHD12 PCBP4 SCN2B CLTCL1 RNF123 ATM EIF4B SLC25A4 ZFYVE27 DYSF RPP25L FOXO3 PCBP3 SLC22A5 ZMAT5 PPP2R2B NODAL BEAN1 PAM16 ZFP36 NONO CCT5 ART5 ENTREP1 PANK4 SPTBN5 IPO13 ELOVL5 SRSF5 POPDC3 KCNS3 TPI1 ACO2 MBNL2 SUGP2 MINAR2 CNOT4 EMC10 RC3H1 ETFB RAD23A SART3 TPM3 RBFOX2 DNMT1 SDHA CAV1 ACSS2 PIP4P2 HHATL FUS STIM2 RBM3 PDLIM7 SCN1B CELF3 TNNI1 COQ10A GAA MYLK2 EEF1A2 AKT1 GPT LSMEM1 ADCY6 COQ9 PADI2 INTS1 DNAJC5 SMCHD1 LRRC39 CHCHD3 VHLL MYO1F DAO PNPT1 KCNE3 MSTN PAIP2B HEXA LMOD3 PPM1N ZFP36L2 NDUFA12 WASHC5 GATM STAC3 IKBKB ASB4 FGF6 RBM20 TRMT1 ANKRD9 USP24 TANGO2 PIEZO1 PRKAG3 FKRP CIPC TRIM32 RBM22 FYTTD1 CSDC2 HCFC1R1 TTN MYH1 COX5A VGLL2 MRE11 CELF4 HNRNPL RNF113A ACIN1 MSI1 FXR2 HNRNPK ZC3H12D ELAVL2 PINK1 MTM1 RBM45 MRPS24 CD99L2 CAST NDUFS2 SYNE1 COX6C EGFLAM COXFA4 KHDRBS2 WBP4 PAX3 YIPF7 CS MPZ RBMS3 SMPX SUCLA2 SLC22A3 MT-ATP6 DPM3 CMYA5 GMPPB TRPV3 RCSD1 PHKG1 GPD1 KIF1C HHAT NARS1 WNK2 TRDN NANOS1 EXOSC8 NEFL PABPC1L2B SLC2A4 MYPOP TUBA4A MYOD1 SLC25A20 MYOG MT-ND5 ARHGEF10 ALKBH8 ACTA1 MRPS18A SNRPG ANK2 ZCRB1 EIF1AY GAREM1 USP6 CELF6 COX10 IDH2 DES ENDOG SLC18A3 ZNF239 IGFBP5 FARSA NXPE3 TM6SF1 MYH15 CHAT OR5H2 TOMM7 CCDC88C NFIX UBE2D1 COX7A1 MAB21L1 MYH3 MYO15A SREK1 TMOD4 MAGEL2 PRADC1 CHRNA10 TOM1 SOD2 TOE1 MRPL15 DAZ1 CHAF1B FHL3 HEXIM2 SPAST SLC8A3 EPM2A RC3H2 SPTBN2 MYOM1 PERM1 NEBL SLC7A6 DOLK ESRP2 VRK1 THUMPD3 TRAK1 TTBK2 FBXO32 PPP3CB SYNPO AIFM1 MYL3 TLR2 PDK2 UBQLN2 MEX3A PPARGC1A CKM HK1 SLCO5A1 CACNA2D1 SRF CACNA1A UQCR11 DPF3 PHOX2A NDUFB9 SNRPD1 FAM78A CLCN4 PHYH TNNC2 SH3BGR UPK3A DCUN1D2 CAP2 MEX3C PPDPFL LIN28B XPO4 SLC7A10 RETREG1 OR13C9 TTPA ALKBH5 MOV10L1 CELF1 SHISA4 TMEM38A USP8 DNM1L TNFAIP6 DHX57 LRRC3B PREPL WARS1 MCM3AP NEB EXOSC3 LRSAM1 MYL1 IDI2 GDNF SPG11 TNPO3 TIA1 SLC29A2 CIRBP OR5K2 L1CAM S100A1 SCN5A EIF1 AVIL KLHL41 NT5M INPP5K CAMSAP2 CHCHD10 ITPR1 ACOT6 MYBPC3 MKRN3 TP63 SRSF9 HNRNPD ZFAND5 PNPLA6 MYOM3 BMP4 AP4B1 NDUFB10 LRRC30 FMR1 SAMD4A TBC1D3K EIF4H TWNK PLIN4 PARP12 RBMXL2 KARS1 ARX RBM11 CAMK2B SRSF6 KCNJ11 UPF3B GLE1 MYL4 P2RX5 CACNA1B TRIM55 SPP1 ENTPD1 INTS11 KCNJ5 NDUFS6 TMEM126B NEDD4 CORO6 SAMD4B LARP1 DAZAP1 RBM18 MYO5A REX1BD CYP7B1 SLC25A11 PTPN9 PPARGC1B MYEF2 LARP6 SF3A3 MBNL1 MYO1A GPT2 SLN PUS1 USP13 SRL ABCD1 TGFB1 UQCRB RBM42 AARS2 PFN1 CAMK2A OGDH GJB1 MT-ND4L CTNNB1 LRRC14B KCNJ2 MYH9 WBP1L LMOD2 RAVER1 NDUFS7 ZC3HAV1 ABCC9 LINGO4 ASCC2 MAPK3 FLAD1 UBR3 SNRPN ASB2 MAPK8 SLC35E4 MYO1E ZFP36L1 ABCA1 TNXB PPP1R10 PCDHB1 KBTBD12 SIGMAR1 LSM5 DAZ4 TRMT2A RASA4 FAM47E-STBD1 FGF2 LIMCH1 GLRX CACNB4 MT-CYB KCNQ1 CECR2 MAFA KCNE2 NAA40 C9orf72 CDH4 SPTB CHMP2B RBM12B ZC3H12B MSTO1 ACVR2B MYH13 PIP4P1 FKBP3 DPAGT1 CCDC39 ATP2A2 RABL6 MYH7B CACNB1 CUL3 MYO6 PEX1 DOK7 KCNJ18 PLA2G4C AMPD2 DUSP29 MAPK1 GADL1 RBM47 NDUFAF5 SCX NDUFC1 EGF BCCIP KLHL33 PITX3 PRKAA1 COQ5 SPEG SLC33A1 GDF1 PGP APTX DCTN1 OSBPL11 AMOTL1 SBF2 SPEN DDN ATXN10 SEMA6C MAPK14 SLC52A1 BICC1 ANXA11 GTF3C6 NDUFAF1 SMCO1 AMPD1 CHMP1B MYH6 CASTOR2 B4GALNT1 EYA4 FUBP3 NALCN OBSL1 SNRPD3 MYO1H SLBP FBLN5 ADRB2 MYBPH MMP9 SPG21 ANG MIB2 PSMC1 ZRANB2 PYROXD1 UQCRHL RBM17 GHR KLLN SF3B4 NFKB1 CSTF2 NDUFS1 CFAP46 TRIM7 TNFRSF13B GAPDH PFKFB1 LDHA HDAC5 NTRK1 PGBD4 MAP3K20 RBMY1J MAPRE3 NDRG2 MAP4 CFAP61 SLIRP DAZ3 PTBP2 IGF2 ITIH6 LRRC37A HOXC11 P2RY2 MAP6D1 STIMATE PIP5K1C KLHL34 SYNPO2 STRIP2 HNRNPC MYH2 RBM38 COL6A1 ASB18 MYBPC1 RBCK1 FITM1 KLC1 ENOX2 SFSWAP PPM1J ATP2B3 ASB15 FHL1 DEXI IGFBP3 ERGIC2 RNPS1 PMP22 MYLK4 SPAG7 ITGA7 JSRP1 ADPRHL1 MYO9A ANK1 KLHL30 SLC52A2 A1CF LARGE1 RASL10B TGFB3 PLCD3 DUSP3 ARSA U2AF1 ATP5F1D TMEM63A BLCAP PMM2 SIRT2 MYOT ANKRD17 PDCD11 SLC12A6 MICAL1 PPIAL4G DUX4 SIX2 APOA1 USP28 TTC14 LMNA PACS2 PGAP1 LSM4 SCN4A CA14 INTU GADD45A TEP1 TNNI2 UTP11 CMBL PKIA EHBP1L1 PTBP3 PPFIA4 B3GNT2 ZNF74 DDHD2 DEPTOR LGI4 USO1 CACNB2 ENO3 SETD1B PTX3 FHL2 TMEM43 NTMT2 PABPN1L PRR3 RBM12 RBFOX1 TRA2A WNK1 LAMA4 ZYG11B FGD4 MYO1C TNF DNASE1L1 TRAPPC11 FGF14 DNAJB6 PRKN MRLN PHB1 USP38 NDUFV3 MMP8 HNRNPAB SACS PTBP1 SRSF8 FSD2 KCNH2 MAST2 ALS2 MYL7 PARVB ITGB1BP2 SQSTM1 NOVA2 PPP1R3C MYOM2 ZC3HAV1L GYG1 HOXC9 TMPO PLAAT1 PUF60 FAM111B SBK1 MRPL41 STBD1 SMTNL2 FXR1 NUP42 PPP2R3B ALPK3 ATP7A EIF3J AKAP9 MRPL28 RBM27 TRA2B NDUFA1 OPN4 SNRPC NLRP2B TRIM72 ELAVL4 SF3A1 UNKL HS3ST5 GSN SRSF4 CLIP1 ZC3H15 GFPT1 SLC19A2 STIM1 PLEKHF1 POLDIP3 RBM19 PABPC5 LSM11 HNRNPA0 EMD TPM1 SETX RNF157 MT1X ANGPTL7 KCNA7 TRIM2 NOL8 PDHA1 COX5B PABPC3 PAN3 HSPB2 IL6R SRSF12 ATP1A2 ACADM NDUFV1 HRC NDUFS3 SPART ARRDC2 RBMY1A1 BTBD18 KLHL38 NEFH ACTN3 COQ8A FZD9 DHTKD1 MDH2 HSPB1 PRKCG GPR85 LRRC20 CAND2 CPEB3 TNNT1 NKAIN1 HNRNPR HACD1 RYR1 GLDN SGCD TOPAZ1 PABPC4 TPM2 GYS1 AP4M1 JUP DDIT4L MYO5B OSBPL6 SIM2 ILK BTBD1 RBM26 SF1 SGCE DDHD1 MT-ND3 HTATSF1 COL12A1 YTHDF3 LEMD3 AKT2 EGLN1 ARL6IP1 MATR3 AP4E1 CHRNG CAMSAP1 LARP4 KRTAP19-3 ALPK2 NPPA ZNF593 ATP5PB DPM2 GLA RBMX B3GALT1 MYPN RBMS1 NRAP GJB3 SLC1A3 DGKQ NDUFS8 NATD1 L3MBTL3 CPEB2 CEBPB ANKRD2 DIAPH1 MYO7A LMCD1 AGBL1 TNNT3 PRKAG1 LBX1 MTMR14 CHRNB1 ECPAS THUMPD2 TPP1 RAB12 METTL21C GATAD1 YBX2 DUSP26 SYNJ2 HOXC8 CLN3 MTO1 OR13J1 PTP4A1 TMEM70 DYRK1B PTGES3L SARS2 TECPR2 ZNF638 KRR1 SGCA TBX1 PALMD NDUFB11 COMP PAX7 CARHSP1 MLIP CDC37L1 PLEC CEP85 ERLIN1 NAA38 RBM28 AGRN MTMR2 TMEM38B POMGNT2 ACADS TSFM UQCRC1 PPIL4 KLHL40 TRIM63 UQCRQ TRIP10 SSH2 ZBTB18 TTR ZCCHC17 DENND2C AK1 LITAF LTBP4 TUT1 SNRPA TBC1D8 IGDCC4 WDR48 DVL1 OSBPL1A RBMX2 NSD3 TBCE MSS51 UPF1 MYF5 PIEZO2 PYGM YTHDC2 ACYP2 SRSF11 CPEB1 LRRC38 TRAPPC1 DHX8 ANO10 HADHA PDYN MYL6 UCP3 MYO3A NUFIP1 CTAG2 CPT2 NT5C1A LSM1 RBM7 ANKS1B UNC13A SLC4A1 HCN4 FBXO40 ADSL PNPLA8 TRO TCEA3 CACNG6 QKI SBF1 MRPL33 ALDH3A2 HPRT1 TFG MEF2C HIPK2 GJC2 RBM4B MYH11 TRPV4 FEM1A TMPRSS5 STK25 KCND3 PIN4 UBE2D4 ZC3H7A KLHL9 RILPL1 POPDC1 LSM6 TMEM52 PDLIM5 IP6K3 NFE2L1 ADSS1 ZFR RAPSN SEC14L5 COL6A2 SAFB ATP5ME DBNDD1 PGPEP1L DNM2 RBM10 KLHL31 GPR157 RBMY1B SURF1 VAMP1 PUM1 SYNM MYH10 RGS9BP MTLN HNRNPA2B1 UQCC6 HINT3 SLC25A42 MFN2 MYOZ3 TNNI3 SLC7A2 MAPK12 GTF3A PKM SRBD1 RRP7A SUGP1 MYL9 KCNT1 HELZ SLC25A12 MACROD1 KCNE1 BSCL2 SMARCD3 PFKM PCBD2 MYH4 TK2 MED25 PRSS56 RBM39 MN1 DDI2 MIOS VCL YTHDF1 PPARG RCAN2 RBM14 PPP1R14C RBM24 PDE7A REEP1 SLC25A48 DAZL ERLIN2 PARN ASB12 HSPB3 ZNF784 FABP3 KIF21A PDE4DIP CACNG1 SLC5A7 CIMAP1D MYOF AIMP2 GALR3 POMT1 PKP2 HOXC10 KCNA1 UCN NDUFA9 SCN4B APOL5 PITX2 KHSRP PEX7 BICD2 DGLUCY SEMA4D PSEN2 TYMP TXLNB PUM2 TACC2 VARS1 MYO9B SLC16A10 EPDR1 RAB3GAP2 DNAJB1 UNK INF2 TMOD3 MB STRIT1 SLC52A3 C19orf12 ANO5 YTHDF2 CCDC78 DPPA5 CDK16 TBP NDUFB1 CHKB ABLIM2 PRX NIFK POLG2 MGME1 CHRND DAG1 CHRNA1 PLIN5 RBM15 RBM46 SNRPD2 POMK UQCC1 CNTN1 ATP2B2 CHRNE HOXA7 SRSF3 PTP4A3 GDAP1 ATP2A1 SMG9 NPNT BHLHE41 NDRG1 DNAJC19 HNRNPCL1 COX6A2 SNRPF COX7C RBM6 OR9Q1 SEPTIN9 ART3 VCP SVIL MAMSTR HNRNPH3 SNTA1 TDP1 MYLK3 HNRNPF DKC1 ASB8 PLEKHG4 DNAJB2 COBL JAG1 BAG3 DAPK2 CRAT PRPF3 ADGRG6 RBM15B TNRC6A ZC3H4 MT1A HEXB RBM34 MEGF10 RBM23 HOXD10 SFN G3BP1 TEAD4 ESRP1 MAPT MRPL3 YBX3 ALYREF KCNQ5 POLG IL6 ALG14 PABPC4L HSPB8 RBM43 RBMY1E EWSR1 TNNC1 LDB3 FKBP5 NOL3 ASB16 ERBB3 TP53INP2 PPP1R3A FXYD1 RRAD EGR2 GAMT TDRKH MEF2D PSME4 MYOZ2 SPATA46 KBTBD13 SLC25A34 SCN1A CD59 DBNDD2 MYL5 PDK3 GMPR PRKAG2 ERFE CAPN3 BOLL NCBP2L NDUFAB1 PPTC7 EMC6 ACTB SH3TC2 SRSF2 LARP1B CHAC1 NIPSNAP3B DSC2 KHDRBS3 MAPKAPK3 DNMT3B SCHIP1 RXRG SPTAN1 LAMB2 ESRRA GGPS1 NDUFB4 EN1 CPSF4 VDAC1 DAZ2 UBAC1 LSM7 KCNA5 UQCR10 SYNCRIP ATXN7 POMGNT1 FOXO1 CAV3 AHNAK TCAP HSPB6 TMEM143 RPS6KB1 KIF1B SFMBT2 JPH2 C15orf61 MYF6 SNRPB2 ATXN2 PLN LMO1 HNRNPA1L2 RBM5 OPA1 PGM1 PSMD2 KPNA4 COX8A CDH15 UBA1 SSB MYO16 RDM1 EIF2S1 CTNNA3 LGTN KIAA1217 BTNL2 PUM3 UNC45B MYH7 NEXN ZRSR2 DNAJB5 COX6A1 KRTAP5-4 KHDRBS1 GNB4 ZC3H18 TIPARP UBE2QL1 CPT1B MARCOL SLC25A30 UBE2G1 AR GRIP2 TAL2 RILP HDLBP YARS1 ZFYVE26 COX15 ZNF865 IGHMBP2 AARS1 NDUFB7 GPD1L SLC25A5 PRRT2 PGAM2 ATXN1 HSPB7 RAVER2 SYNE3 PDGFA CELF5 PSMC3 PNO1 ADCY9 PCBP2 HYAL4 CPSF6 RCC1L PRKCQ SAMD14 ASB14 LDHB HDAC4 MYOZ1 HRAS ZBTB47 NOP56 KCNC3 MT-ND6 DYNC1H1 MICU1 UQCRFS1 APOBEC2 MTRFR CUTC CACNA1C DUS3L CAVIN1 PLP1 ZC3H12A SPG7 RYR3 ARL2BP TBC1D17 MT-CO2 CEBPD RTP2 TMOD1 MYL11 ATL1 CPSF7 ANKRD1 PRPH MRPL44 PEBP4 PPP3CA SCN11A MYL2 ANKHD1 RNF113B RNF216 CCDC85B RHOA HARS1 ZC3H10 AKAP1 OBSCN TRNAU1AP PDE4D LENG9 ZC3H7B CYP2U1 RRM2B NBR1 AMPD3 LDHD PHKA1 SETD1A COLQ ARID5B SOD1 B3GALNT2 ECEL1 THUMPD1 HSPA2 NPLOC4 SHISA2 MYH14 UBE2B FKTN TUBA8 MYO18A USP2 KPNA1 RORC ASB10 BTBD6 LIMS2 NIP7 FBN2 LAMP1 MID1IP1 KPNA3 HNRNPA1 SRRM2 MYO18B RBMXL3 SPTLC2 SCN9A DMD RPL3L EEF2 CSTF1 MAP7D1 CSRP3 IGF2BP1 NOS1 RTN2 G3BP2 FHIP1A HSPG2 PROB1 RYR2 CSDE1 RASGRP3 PIK3CA TRIP4 NUP155 B2M MT-CO1 SBDS FBXO38 MME ACHE PABPC1L ADIPOQ PCBP1 RBM8A MYO19 CASP3 MT-ND1 NOP9 IFRD1 NAA50 MYADML2 MTPAP MKRN2 CARNS1 RBPMS2 SRSF10 POMT2 CCDC28B ZNF106 INHBE CELF2 YBX1 IGF2BP2 JPH1 ELP1 PABPC1L2A SNAI3 CPSF4L PACSIN3 ST3GAL3 PPIE U2AF1L4 PPP1R27 MAP3K7CL VAPB ALG2 LARP4B MYL10 CNBP LAMB1 UBQLN1 LEP IGF1 DPRX FHOD1 ZNF853 KIAA0408 ASAH1 EFR3B CAVIN4 TMEM201
